Paper: PMC9886283 (part 160 of 238)
Gene lists read by software from the paper's tables and supplementary files (Rummagene). Names were converted to human gene symbols, whatever the organism studied; row order is not kept.

Column: Table1.XLSX-target_module_dn_symbol-Unnamed_116
Caption: Click here for additional data file
Genes (2483): A2M AAK1 AASDHPPT ABCA7 ABCB4 ABCB9 ABCC2 ABCC5 ABCD2 ABCD3 ABCD4 ABCF3 ABHD10 ABHD4 ABI3BP ABL1 ABLIM1 ABT1 ABTB2 ACACA ACAD10 ACAT2 ACD ACE ACKR4 ACLY ACOT11 ACOT8 ACOT9 ACP3 ACSM3 ACTB ACTG2 ACTL6A ACTN1 ACTN4 ACTR6 ADAM11 ADAM17 ADAM23 ADAMDEC1 ADAMTS2 ADCY1 ADCY6 ADCY7 ADD3 ADGRB3 ADGRF5 ADGRG1 ADGRL1 ADGRL2 ADGRL4 ADH1A ADH5 ADI1 ADIRF ADISSP ADM ADRA2C ADTRP AFAP1 AGAP2 AGER AGFG2 AHI1 AIF1 AJAP1 AK1 AK2 AKAP5 AKAP6 AKAP7 AKAP8 AKR1A1 AKR1B1 AKR7A2 AKT1 ALDH1B1 ALDH1L1 ALDH2 ALDH3A1 ALDH3B1 ALDH3B2 ALDH9A1 ALDOA ALDOB ALG5 ALOXE3 AMDHD2 AMFR AMOT AMPD3 ANAPC15 ANG ANK1 ANK3 ANKMY1 ANKMY2 ANKRA2 ANKRD11 ANKRD26 ANO2 ANOS1 ANP32A ANP32B ANP32E ANXA2 ANXA3 ANXA4 ANXA5 ANXA6 ANXA7 AOC2 AP1AR AP1G1 AP1S2 AP5Z1 APBB3 APEX2 APH1A API5 APLP2 APOBEC3G APOBR APOL1 APOL2 APOL3 APOL6 APOLD1 APPL1 APRT ARF1 ARFGAP2 ARFIP2 ARGLU1 ARHGAP10 ARHGAP12 ARHGAP19 ARHGAP25 ARHGAP35 ARHGAP4 ARHGDIB ARHGEF10L ARHGEF11 ARHGEF16 ARID3B ARL1 ARL4C ARL6IP5 ARMC1 ARMC8 ARMCX1 ARMCX4 ARMCX6 ARPC1A ARPC5 ARPC5L ARRB1 ART4 ASAP1 ASAP2 ASB1 ASB7 ASCC3 ASIC1 ASIC3 ASL ASPSCR1 ASS1 ATAD2 ATAD3A ATF1 ATF5 ATF6 ATF6B ATG101 ATG13 ATG9A ATP1A1 ATP1B1 ATP1B3 ATP2B4 ATP5F1A ATP5F1B ATP5MC1 ATP5MC2 ATP5ME ATP5MF ATP5PD ATP5PO ATP6AP2 ATP6V0A1 ATP6V0E2 ATP6V1B2 ATP6V1H ATP7A ATPAF2 ATR ATRAID ATXN7L3B AURKA AUTS2 AVL9 AVPR1A B3GALNT1 B3GALT2 B3GNT4 B4GALT5 B4GALT7 B4GAT1 BABAM1 BACE2 BACH1 BAD BAG2 BAG3 BATF3 BAZ2A BBS4 BBS7 BCAT2 BCL7A BCL7B BCLAF1 BEND5 BEST1 BFAR BICC1 BIRC5 BLCAP BLK BLM BLMH BLTP2 BLVRA BMAL2 BMP6 BMS1 BNC1 BNIP3 BORA BRCC3 BRD3 BRD3OS BRD8 BRF1 BRINP1 BRSK2 BRWD1 BST1 BTBD1 BTD BTG2 BTRC BUB1 BUB1B BUD23 BUD31 BZW2 C11orf24 C12orf43 C1GALT1 C1GALT1C1 C1RL C1S C1orf54 C2 C2CD3 C2CD5 C4BPB C5orf22 C8orf33 CA6 CAB39L CACNB1 CACNB4 CACNG2 CACNG4 CACTIN CAD CADM3 CADM4 CALCOCO1 CALU CALY CAMK1G CAMK2B CAMK2N1 CAMKMT CAMTA2 CAND1 CANT1 CAPN5 CAPN6 CAPNS1 CARD14 CASC3 CASP2 CASP3 CASS4 CAST CASZ1 CAV1 CBFB CBR3 CBX3 CBX5 CBY1 CCDC106 CCDC121 CCDC15 CCDC177 CCDC57 CCDC85B CCDC88A CCDC9 CCL16 CCL4 CCL5 CCL8 CCN1 CCNA2 CCNB2 CCNG1 CCNG2 CCNH CCR2 CCR4 CCRL2 CCSER2 CCT3 CCT4 CCT6A CCT7 CD163 CD164 CD209 CD320 CD3D CD4 CD40 CD44 CD46 CD68 CD81 CD9 CD93 CDA CDC123 CDC14A CDC20 CDC25B CDC25C CDC37 CDC42 CDC42BPA CDC42BPB CDC50A CDC7 CDCA3 CDCA8 CDH2 CDIP1 CDK14 CDK18 CDK2 CDK20 CDK2AP1 CDK3 CDK4 CDK6 CDKL3 CDKN1A CDKN1B CDKN2A CDKN2B CDKN3 CDON CDT1 CDYL CEBPG CEBPZ CELF1 CENPF CENPM CENPN CENPT CENPU CEP250 CEP295 CEP55 CETN3 CFAP44 CFAP69 CHAC1 CHCHD2 CHCHD7 CHEK2 CHERP CHIC2 CHML CHMP7 CHPT1 CHRNA10 CHST10 CHST3 CIAO3 CIAPIN1 CIB1 CILK1 CISD1 CKAP2 CKAP4 CKB CKLF CLASP2 CLDN18 CLIC5 CLINT1 CLN5 CLN8 CLPB CLSTN1 CLTC CLUH CMAS CMC2 CMPK1 CMTM6 CMTR1 CNDP2 CNGA1 CNKSR1 CNNM2 CNOT7 CNOT9 CNPPD1 CNPY2 CNTN2 COA4 COASY COBLL1 COG2 COG4 COL5A3 COL7A1 COL8A2 COLQ COMMD4 COPS3 COPS6 COPS7A COQ10B CORO1C COTL1 COX16 COX4I1 COX5A COX5B COX6B1 COX7B COX8A CPLANE1 CPNE1 CPNE3 CPOX CPSF4 CPSF7 CPT2 CPTP CREB1 CREB3 CREB3L1 CRHR1 CRK CRLF3 CRTAP CRYAB CRYBG2 CRYL1 CSE1L CSF3 CSK CSNK1A1 CSNK2A2 CSRNP2 CST6 CSTF1 CSTF2T CTBP1 CTDSPL CTNND1 CTNS CTPS1 CTPS2 CTR9 CTSA CTSC CUEDC2 CUL2 CUL3 CUL4B CUX2 CYB5R1 CYB5R3 CYC1 CYLD CYP2D6 CYP4B1 CYP4F11 CYRIA CYTH3 DAAM2 DAG1 DAP DAXX DAZAP1 DBF4 DCAF10 DCAF16 DCHS1 DCPH1 DCTPP1 DCXR DDB1 DDB2 DDIT4 DDR1 DDX11 DDX17 DDX39A DDX6 DEAF1 DECR1 DEFB1 DEK DENND1B DENND3 DENND4A DENND5B DENND6B DENR DEPP1 DGCR2 DHODH DHRS11 DHRS7 DHX15 DHX16 DHX35 DHX40 DIAPH2 DICER1 DIPK1A DLD DLG3 DLG5 DLGAP5 DMPK DMTN DNAAF1 DNAAF5 DNAH17 DNAI4 DNAJA1 DNAJA2 DNAJA3 DNAJB1 DNAJB5 DNAJB6 DNAJC10 DNAJC16 DNAJC28 DNAJC7 DNAJC8 DNASE1 DNM1 DNM3 DNMT3A DNPH1 DNTTIP2 DOC2A DOCK3 DOCK4 DOCK9 DOK3 DONSON DPF1 DPF2 DPH2 DPYSL2 DRC11 DRC4 DSC2 DSTYK DUS4L DUSP1 DUSP11 DUSP14 DUSP3 DUSP5 DUT DVL2 DYNLL1 DYNLRB1 DYRK1B EAF2 EAPP EBNA1BP2 EBP ECE1 ECH1 ECHDC1 ECHDC3 ECHS1 ECI2 ECT2 EDEM1 EDIL3 EDN1 EDN3 EDNRA EED EEF1A1 EEF1D EEF2 EEIG1 EFHD1 EGFL6 EGLN3 EGR2 EHMT1 EHMT2 EIF1 EIF1B EIF2B5 EIF2S2 EIF3A EIF3I EIF3M EIF4A1 EIF4B EIF4EBP1 EIF4G3 EIF5 EIF5A2 ELAC2 ELK1 ELL ELMO1 ELOVL1 ELOVL4 ELP1 EMC6 EMC7 EML1 EML3 ENDOG ENDOU ENO1 ENOPH1 ENOSF1 ENSA ENTPD1 ENTPD4 EPB41L2 EPHA1 EPHB2 EPHB6 EPRS1 EPS8L2 ERAP1 ERBB2 ERG28 ERI2 ERI3 ERICH1 ERO1A ESM1 ESRRG ESYT1 ETF1 ETFB ETNK1 ETV6 ETV7 EVL EXO1 EXOC7 EXOG EXOSC5 EXOSC8 EXOSC9 EXT1 EYA3 EZH2 F10 F2R F3 FADS1 FADS2 FAM117A FAM163A FAM193A FAM216A FAM222B FAM50A FAM53B FAM53C FANCG FASTKD2 FASTKD4 FAU FBXL7 FBXO2 FBXO3 FBXO42 FCGR2B FCHSD2 FCRL2 FDFT1 FEM1B FEN1 FERMT2 FERRY3 FEZF2 FFAR3 FGD1 FGF12 FGF14 FGFBP1 FGL2 FHL2 FHL5 FHOD3 FIBP FIG4 FILIP1L FIRRM FIS1 FKBP1A FKBP2 FKBP3 FKBP4 FKBPL FLI1 FLII FLNB FLT3LG FMNL1 FMO4 FMOD FN1 FN3KRP FOLR2 FOLR3 FOXD2 FOXJ1 FOXM1 FOXN3 FOXO3 FOXO4 FPGT FPR3 FRMPD1 FRYL FSCN1 FTSJ3 FUBP3 FUCA1 FUS FUT1 FUT3 FUT8 FUT9 FXYD1 FXYD3 FZR1 G3BP1 G3BP2 GAB1 GABRD GABRG3 GABRP GADD45A GAL GAL3ST1 GALE GALK2 GALNT1 GALNT11 GALNT7 GAS2 GAS2L1 GAS6 GATAD1 GATD3 GBE1 GBX2 GCA GCDH GDAP2 GDF15 GDI2 GDPD2 GDPD3 GEMIN4 GGA2 GGNBP2 GID4 GIPC1 GJA1 GJA5 GLDC GLOD4 GLT8D2 GMDS GMFG GMIP GMNN GMPPA GNA13 GNAS GNB2 GNE GNG10 GNG4 GNG5 GNL3 GNLY GNPTAB GNRH1 GOLGA3 GOLGA7 GOLGA8H GON4L GOSR2 GOT1 GOT2 GPATCH3 GPC1 GPC5 GPD1 GPM6A GPN3 GPR107 GPR132 GPR157 GPR161 GPR162 GPR176 GPR183 GPR37L1 GPRASP3 GPS1 GPSM3 GPT GPX1 GPX3 GPX7 GRAMD1B GRB7 GRIK1 GRIN1 GRM3 GRWD1 GSAP GSDMB GSDMD GSDME GSPT1 GSS GSTM2 GSTM5 GSTP1 GSTT2 GTF2A2 GTF2E1 GTF2E2 GTF2H4 GTF3C3 GTF3C5 GTPBP2 GTPBP4 GTSE1 GYG1 GZMH H1-3 H2AZ1 H2BC21 H3-3B H6PD HACL2 HADH HARS2 HAT1 HAUS4 HBP1 HBS1L HCLS1 HCN2 HDAC1 HDAC2 HDAC3 HDAC6 HDAC9 HDDC2 HDGF HDHD5 HDLBP HEATR1 HECA HERC4 HEXB HIGD1B HIGD2A HILPDA HIVEP1 HJURP HK1 HK3 HLA-B HLA-C HLA-DQB1 HMG20B HMGB3 HMMR HMOX1 HMOX2 HNRNPA2B1 HNRNPC HNRNPDL HNRNPF HNRNPH1 HNRNPK HNRNPR HOMER2 HOXB7 HOXC6 HOXD3 HP1BP3 HPF1 HPN HPS1 HRH3 HROB HS1BP3 HSBP1 HSD17B10 HSD17B11 HSD17B12 HSD17B2 HSF2 HSP90B1 HSPA13 HSPA6 HSPA8 HSPB1 HSPB6 HSPBAP1 HSPBP1 HSPD1 HSPE1 HTRA2 HTT HUWE1 IARS1 IARS2 ICA1 ICAM3 ICAM5 ICMT ID3 IDH1 IDH3A IDH3G IFITM2 IFNAR1 IFRD1 IFT52 IFT70A IFT74 IGF1R IGF2BP3 IGFBP7 IGSF6 IKZF3 IL10RA IL10RB IL15RA IL1A IL1R1 IL2RB IL2RG IL33R IL36R IL36RN IL7 ILF3 ILK IMPA1 IMPDH2 INA INSIG1 INTS1 INTS11 INTS9 INVS IP6K2 IPO7 IPO9 IQCK IQGAP1 IQGAP2 IQSEC3 IRAK1 IRF6 IRF8 IRX4 ISCA1 ISOC2 ISYNA1 ITFG1 ITGA1 ITGA2 ITGA9 ITGAE ITGAV ITGB1BP1 ITGB1BP2 ITGB2 ITGB3BP ITGB5 ITM2C ITPK1 ITPR3 ITPRID2 JADE1 JADE2 JCHAIN JMJD1C JMJD6 JPT1 JUN JUP KANK2 KAT7 KAZALD1 KCMF1 KCNB1 KCNJ2 KCNJ6 KCNJ8 KCNK2 KCNK7 KCNMA1 KCNMB1 KCNMB2 KCNMB3 KCNN3 KCNS3 KCNV1 KCTD2 KCTD9 KDELR2 KDELR3 KDM1A KDM2A KDM4A KDM6B KHDRBS3 KIAA0319 KIAA0753 KIAA0930 KIF11 KIF13B KIF15 KIF17 KIF18A KIF20A KIF20B KIF22 KIF23 KIF2C KIF5B KIFAP3 KIFBP KITLG KL KLF11 KLF13 KLHDC2 KLHDC4 KLHL25 KLK1 KLK10 KLKB1 KLRD1 KMT5B KNL1 KNTC1 KPNA1 KPNA2 KPNA5 KPTN KREMEN2 KRIT1 KRT31 KRT32 KRT75 KRT8 KRT9 LAD1 LAG3 LAMB1 LAMB2 LAMB4 LAP3 LAPTM5 LARGE1 LARP1 LATS1 LBH LCK LCN2 LDHB LDLRAD4 LEMD3 LEPR LETMD1 LFNG LGALS1 LGALS2 LGALS3BP LGALS4 LGALSL LGMN LHFPL2 LHPP LILRA4 LINS1 LLGL1 LLGL2 LMAN2 LMAN2L LMBR1L LMNB1 LNPEP LOXL2 LPAR3 LPGAT1 LRBA LRIF1 LRP10 LRP2BP LRPAP1 LRRC15 LRRC41 LSM2 LSM5 LSM7 LSM8 LSS LTBP1 LTBP3 LUC7L LUZP1 LUZP2 LY6E LY86 LY96 LYPLA1 LYPLA2 MAD1L1 MAD2L1 MAGEL2 MAGT1 MAK16 MALL MAN2B1 MAP2K2 MAP2K3 MAP2K7 MAP3K10 MAP3K4 MAPK1 MAPK10 MAPK1IP1L MAPK8 MAPK8IP1 MAPK8IP2 MAPK9 MAPKAPK2 MAPRE3 MAPT MARCKS MARCKSL1 MARK4 MAST2 MAST3 MAT2A MAT2B MAU2 MBD4 MBNL1 MBOAT7 MC4R MCF2 MCM10 MCM3 MCMBP MDC1 MDH1 MDH2 MDM4 ME3 MED1 MED12 MED13 MED13L MED24 MEGF9 MEIS2 MELK METAP1 METRN METTL17 METTL22 METTL4 METTL8 METTL9 MEX3C MFAP3 MFGE8 MGAT2 MICA MICAL2 MICU1 MID1IP1 MID2 MIER2 MIF MILR1 MINDY1 MIS18A MKI67 MKRN1 MKRN2 MKS1 MLC1 MLEC MLPH MLX MMP15 MMP2 MMP27 MMP3 MMS19 MMUT MNS1 MOB1A MOB3B MOBP MOG MOK MORC3 MPC2 MPDZ MPG MPHOSPH8 MPP1 MPV17 MPZL1 MRE11 MRFAP1L1 MRPL11 MRPL12 MRPL16 MRPL19 MRPL2 MRPL20 MRPL23 MRPL24 MRPL33 MRPL39 MRPL4 MRPL49 MRPL57 MRPS12 MRPS16 MRPS2 MRPS33 MRPS34 MRPS7 MRTFA MS4A1 MS4A2 MSL2 MSRB2 MT1F MTDH MTERF1 MTF1 MTF2 MTHFD2 MTIF2 MTMR14 MTX2 MX1 MXD1 MXI1 MXRA8 MYBL2 MYBPH MYCBP MYCT1 MYD88 MYLIP MYNN MYO1C MYO9B MYOM1 MYOT MZT2A N4BP1 N4BP2L1 N4BP3 NAA15 NAA16 NAA40 NAA50 NAAA NACA NADK NAIP NALF2 NANS NAP1L1 NAT9 NAV2 NCAPG NCAPG2 NCAPH NCOR2 NCR3 NDC1 NDOR1 NDP NDRG3 NDST3 NDUFA1 NDUFB2 NDUFC1 NDUFS1 NDUFS3 NEIL1 NEK1 NEK3 NEK7 NENF NEU3 NEURL1 NF1 NF2 NFATC1 NFATC2IP NFE2L1 NFKB2 NFKBIE NFYC NHP2 NIBAN1 NID1 NIF3L1 NIPA2 NIPAL3 NIPSNAP1 NISCH NIT1 NIT2 NLE1 NLGN3 NMB NME4 NMRK1 NMT1 NMT2 NOAZFP NOC3L NOD1 NOL9 NOLC1 NOP14 NOP16 NOP56 NOTCH4 NPC2 NPDC1 NPEPL1 NPM1 NPM3 NPTX2 NQO2 NR2C2 NRG1 NRGN NRIP1 NRIP2 NRL NRXN3 NSA2 NSD3 NSDHL NSG1 NT5DC2 NTAN1 NTHL1 NUAK1 NUDC NUDCD3 NUDT1 NUDT18 NUDT9 NUP107 NUP43 NUP54 NUP62 NUP85 NUP88 NVL NXT1 OAS1 ODC1 OMD OPA1 OPLAH ORAI3 ORC1 ORC5 ORC6 OS9 OSER1 OSGEP OSR2 OTUB2 OVOL1 OXA1L OXLD1 OXSM OXSR1 P2RX1 PA2G4 PACC1 PAF1 PAFAH1B3 PAK4 PAM16 PAMR1 PAPSS2 PARP1 PARP2 PARP4 PARPBP PAXIP1 PC PCBD1 PCBP2 PCBP4 PCDH12 PCDHB11 PCDHB12 PCDHGA3 PCF11 PCGF2 PCLAF PCM1 PCMT1 PCNA PCNT PCNX4 PCYOX1 PCYOX1L PCYT1A PDCD1LG2 PDE10A PDE6B PDE7B PDGFC PDGFRB PDGFRL PDHB PDHX PDK2 PDLIM1 PDLIM2 PDLIM7 PDS5A PDXK PDYN PDZD7 PEBP1 PELI1 PES1 PEX3 PEX5 PEX5L PFAS PFDN1 PFDN6 PFKP PFN1 PGBD5 PGGHG PGLS PGM1 PGRMC1 PGS1 PHB1 PHB2 PHF20L1 PHF24 PHF3 PHKA2 PHKB PHKG1 PHLPP1 PIAS4 PIGC PIGL PIGQ PIK3C2A PIK3C2B PIK3C2G PIK3CA PIK3CD PIK3R1 PIP4K2B PIR PISD PITPNA PITRM1 PKD1 PKN1 PKN2 PKNOX2 PKP1 PKP2 PLA2G4A PLA2G6 PLAAT1 PLAT PLCD1 PLCL1 PLD1 PLEK PLEKHA4 PLEKHA5 PLEKHB2 PLEKHF1 PLEKHG3 PLEKHG6 PLEKHO2 PLIN3 PLK1 PLK3 PLLP PLN PLSCR4 PMAIP1 PMM2 PNISR PNN PNO1 PNP PODXL POGZ POLA1 POLA2 POLB POLDIP3 POLE POLM POLQ POLR1D POLR1E POLR2A POLR2D POLR2E POLR2G POLR2I POLR3C POLR3D POLRMT POM121 POMP PON2 POP5 POU2F2 PPA1 PPA2 PPCS PPFIA4 PPIA PPIB PPIC PPIE PPIH PPM1E PPOX PPP1CA PPP1CC PPP1R12B PPP1R17 PPP1R37 PPP1R3A PPP1R3C PPP2R2A PPP2R3A PPP2R3C PPP2R5B PPP2R5C PPP3CB PPP3R1 PPP4C PPP4R3A PPP6C PPRC1 PPT1 PRAF2 PRAMEF10 PRC1 PRDM4 PRDX1 PRDX3 PRDX4 PRDX6 PREP PRKAA1 PRKAB1 PRKACA PRKAG2 PRKCD PRKCZ PRKG1 PRKRA PRLR PRMT5 PROM1 PRORP PROS1 PRPF19 PRPF31 PRPF40A PRPS1 PRPS2 PRRC2B PRSS16 PRSS21 PRSS23 PRSS8 PRUNE1 PRUNE2 PSAP PSAT1 PSD3 PSEN1 PSG2 PSMA3 PSMA6 PSMB1 PSMB2 PSMB7 PSMB8 PSMC2 PSMC6 PSMD11 PSMD8 PSME1 PSME3 PSMG1 PSTPIP1 PTBP1 PTCH2 PTDSS1 PTGES PTGES3 PTK2 PTN PTOV1 PTPA PTPN12 PTPN2 PTPRC PTPRD PTPRF PTPRK PTPRN PTPRN2 PTPRZ1 PTS PTTG1 PUF60 PUM1 PUM2 PUS7 PWP1 PWP2 PYCR1 QTRT1 RAB11A RAB13 RAB14 RAB15 RAB1B RAB28 RAB35 RAB36 RAB38 RAB5C RAB8A RABAC1 RABGAP1 RAD23B RAD54L RAE1 RAF1 RAI2 RALGPS2 RALYL RAN RANBP1 RANBP9 RAP1B RAP1GAP RAP1GAP2 RAP2B RARRES1 RARRES2 RASA2 RASGRP3 RASL11B RB1CC1 RBBP7 RBBP8 RBL1 RBM10 RBM23 RBM26 RBM34 RBM38 RBM5 RBM6 RBM8A RBMS1 RBMX RBMX2 RCBTB2 RCN1 RCOR1 RCOR3 RDH11 REC8 RECQL REEP4 REEP5 RETREG3 REV1 RFC2 RFC4 RFK RFPL2 RFWD3 RFX3 RFX5 RFX7 RGCC RGL2 RGN RHBDF1 RHEB RHOA RHOF RIC3 RIC8A RIMBP2 RIMS3 RING1 RIOX2 RLIG1 RMDN1 RNF103 RNF11 RNF114 RNF122 RNF144A RNF187 RNF4 RNF7 RNMT RNPEP RNPS1 ROBO4 ROGDI ROR1 RORA RPA2 RPA3 RPA4 RPAP2 RPGR RPIA RPL11 RPL12 RPL13A RPL14 RPL15 RPL17 RPL18 RPL19 RPL23A RPL24 RPL26L1 RPL27 RPL27A RPL29 RPL31 RPL32 RPL34 RPL35A RPL36 RPL36AL RPL37 RPL37A RPL4 RPL5 RPLP0 RPLP2 RPN1 RPN2 RPP30 RPS12 RPS13 RPS14 RPS15A RPS16 RPS17 RPS2 RPS21 RPS23 RPS27 RPS27A RPS27L RPS29 RPS3 RPS3A RPS4X RPS4Y1 RPS6 RPS6KA3 RPS6KA6 RPS8 RPS9 RRAGA RRAGB RRAGC RRM2 RRP1B RRP7A RRS1 RSAD1 RSRC1 RSRC2 RSRP1 RTCA RTCB RTF2 RTL8C RTN2 RTN3 RTRAF RUNX1T1 RUNX2 RUSC2 RUSF1 RUVBL1 RUVBL2 RWDD2B RXYLT1 RYK RYR2 S100A13 S100A5 S100B S1PR1 SAC3D1 SACM1L SAFB2 SALL2 SAR1A SASH3 SAV1 SBF1 SCAF8 SCAMP4 SCAMP5 SCAND1 SCAP SCARB1 SCCPDH SCGB1D2 SCML1 SCN3A SCN3B SCN4A SCN8A SCNN1A SCP2 SCRN1 SDC1 SDC4 SDHB SDHC SDHD SDR39U1 SEC13 SEC23IP SEC24A SEC24B SECISBP2L SEH1L SELENBP1 SELENOT SEMA3A SEMA3C SEPHS1 SERBP1 SERGEF SERINC3 SERPINB13 SERPINB4 SERPINB7 SERPINE2 SERTAD2 SERTAD3 SETBP1 SETD1B SETD2 SETDB1 SF3B2 SF3B4 SF3B5 SFI1 SFPQ SGCA SGK1 SGPL1 SGTA SH3BP4 SH3GLB1 SHB SHLD2 SHMT2 SHOC2 SHOX2 SHQ1 SIDT2 SIGLEC7 SIGLEC8 SIGLEC9 SIRPA SIT1 SIVA1 SKA1 SKIC8 SKP1 SLA SLAMF7 SLC12A7 SLC12A8 SLC14A1 SLC17A6 SLC19A1 SLC20A1 SLC24A3 SLC25A13 SLC25A17 SLC25A24 SLC25A3 SLC25A32 SLC25A36 SLC25A37 SLC25A44 SLC25A46 SLC27A6 SLC2A11 SLC35A5 SLC35F2 SLC36A1 SLC38A1 SLC39A6 SLC3A2 SLC4A2 SLC4A3 SLC4A4 SLC4A7 SLC52A1 SLC61A1 SLC66A2 SLC6A1 SLC6A16 SLC6A9 SLC75A1 SLC7A1 SLC7A8 SLC9A2 SLF2 SLIRP SLIT1 SMAP1 SMARCA2 SMARCB1 SMARCC1 SMARCD2 SMARCE1 SMC1A SMC2 SMC4 SMPDL3A SMYD3 SMYD5 SNAP29 SNAPC1 SNAPC4 SNRNP25 SNRNP40 SNRPA SNRPA1 SNRPB SNRPB2 SNRPD2 SNRPE SNRPF SNRPG SNW1 SNX17 SNX24 SNX6 SNX7 SOCS2 SORBS3 SOX13 SOX17 SOX18 SOX4 SOX5 SPATA6 SPATS2L SPCS1 SPCS3 SPDL1 SPEG SPHK2 SPIDR SPOCK3 SPON1 SPON2 SPP1 SPR SPSB1 SPTAN1 SPTBN4 SPTBN5 SQSTM1 SRF SRM SRPK1 SRPK3 SRPRB SRRM1 SRRT SRSF1 SRSF11 SRSF3 SRSF6 SRSF7 SS18L1 SS18L2 SSNA1 SSR1 SSR2 SSR3 SSRP1 SSX2IP STARD13 STARD7 STARD8 STAU2 STEAP3 STEEP1 STIL STK17B STK24 STK38L STMN1 STOM STON1 STUB1 STX11 STX16 STX3 STX4 STXBP1 SUB1 SULF1 SULT1A1 SUMO3 SUPT16H SUPT20H SUPV3L1 SUV39H1 SYN1 SYNCRIP SYNGR2 SYNJ2BP SYNPO SYNRG SYPL1 SZT2 TACC2 TACC3 TAF10 TAF2 TAF4B TAF9B TAGLN TAGLN3 TARS1 TAS2R16 TASL TAX1BP1 TBC1D2 TBC1D22A TBC1D4 TBC1D8 TBCB TBCCD1 TBCD TBL1X TBR1 TBX3 TBX5 TBX6 TCEAL4 TCERG1 TCF12 TCF15 TCOF1 TDP1 TEAD3 TECR TEKT2 TENT4A TERF2IP TESK1 TET3 TEX10 TFAM TFAP2A TFAP2C TFB1M TFB2M TFDP1 TFG TFPI2 TFR2 TFRC TGFB1I1 TGIF2 THAP3 THAP7 THBS2 THNSL1 THOC2 THOC7 THUMPD2 TIAL1 TIE1 TIMELESS TIMM17A TIMM9 TIMP4 TIPIN TLCD3A TLE1 TLK2 TLL2 TLN2 TM4SF5 TM6SF1 TM9SF3 TMBIM4 TMBIM6 TMCO1 TMCO6 TMED1 TMED10 TMED2 TMEM120B TMEM140 TMEM144 TMEM14A TMEM151B TMEM158 TMEM160 TMEM168 TMEM187 TMEM231 TMEM258 TMEM39A TMEM50A TMEM74B TMEM9B TMF1 TMLHE TMPO TNF TNFAIP2 TNFRSF17 TNFSF12 TNFSF14 TNFSF15 TNIP2 TNKS TNNI2 TNPO1 TNRC6B TNS3 TOB2 TOLLIP TOMM22 TOMM34 TOMM70 TOP2A TOP2B TOR1AIP1 TP53 TP53AIP1 TP53I11 TP73 TPCN1 TPD52L1 TPGS2 TPI1 TPM1 TPP2 TPRA1 TPRKB TPST1 TRAF4 TRAPPC11 TRAPPC12 TRAPPC13 TRAPPC3 TRAPPC4 TREM2 TREX2 TRIB3 TRIM13 TRIM22 TRIM28 TRIM33 TRIM52 TRIM62 TRIM8 TRIP11 TRMT112 TRMU TRNAU1AP TRO TROAP TRPC6 TRPM1 TSC22D3 TSGA10 TSHZ2 TSKU TSLIG2 TSNAX TSPAN13 TSPAN3 TSPAN4 TSPAN6 TSPO TSPOAP1 TSPYL1 TSPYL2 TSR2 TTI2 TTK TUBA1A TUBA4A TUBB3 TUBB4B TUBB6 TUBG1 TWF2 TWIST1 TXNDC9 TXNL4A TXNRD1 TYK2 TYMP TYW1 UAP1 UBA3 UBA5 UBE2A UBE2B UBE2C UBE2D2 UBE2E1 UBE2G1 UBE2H UBE2K UBE2M UBE2S UBE2V2 UBP1 UBR7 UBTF UBXN7 UCHL5 UCK2 UGCG UGGT1 ULBP2 ULK1 UNC50 UNC5B UNC5C UNC93A UQCR10 UQCRC1 UQCRC2 UQCRH URGCP UROS USF2 USH1C USP1 USP2 USP20 USP22 USP27X USP7 USP8 USP9X UST UTP20 UTP25 UTP6 UXT VAC14 VAMP1 VAPA VAT1 VBP1 VCAM1 VCPIP1 VEGFA VEZF1 VIPAS39 VKORC1 VPS13A VPS33A VPS72 VRK1 VSIG4 VTI1B VWA1 VWA5A WAC WAPL WASHC4 WDR3 WDR43 WDR44 WDR73 WDR74 WDR76 WDTC1 WHR1 WLS WNT6 WRAP73 WSCD1 WWC1 WWC3 XAB2 XBP1 XPC XPO1 XPOT XRCC1 YARS1 YIPF4 YME1L1 YRDC YTHDC1 YTHDF2 YWHAB YWHAE ZBED2 ZBED8 ZBTB11 ZBTB17 ZBTB3 ZBTB7A ZBTB7B ZC3H12A ZC3H13 ZCWPW1 ZDHHC6 ZDHHC7 ZFHX2 ZFP2 ZFP36 ZFPM2 ZFR2 ZFYVE26 ZIC1 ZKSCAN5 ZKSCAN7 ZKSCAN8 ZMIZ2 ZMYND10 ZNF10 ZNF112 ZNF117 ZNF133 ZNF135 ZNF142 ZNF154 ZNF215 ZNF224 ZNF225 ZNF227 ZNF235 ZNF236 ZNF254 ZNF281 ZNF324 ZNF34 ZNF350 ZNF365 ZNF391 ZNF428 ZNF44 ZNF440 ZNF467 ZNF473 ZNF544 ZNF551 ZNF562 ZNF593 ZNF609 ZNF667 ZNF668 ZNF675 ZNF688 ZNF692 ZNF711 ZNF74 ZNF768 ZNF79 ZNF839 ZNHIT3 ZNHIT6 ZSCAN9 ZSWIM1 ZSWIM8 ZWILCH ZXDC
